Paper: PMC5676889
Source: Rummagene, which extracts columns of genes from supplementary tables. Genes are given as human symbols even where the study used another organism, and not in the table's order.

Column: pnas.201706206.nxml--Gene_symbol
Caption: to perform a study that was hypothesis driven but that cast a wider net (**Table S1**)  H3K4me3 binding differing as a function of rearing condition at genes relating to stress response and behaviorADRA2CAVPR1AAVPR1BBDNFCOMTCRHCRHBPCRHR1CRHR2DGKHDISC1DRD1DRD2DRD3DRD4ESR1ESR2FKBP5FOXP1GALR1GALR3GMIPHTR1AHTR1BHTR2AHTR6MTHFRNGFRNPYNR3C1NR3C2OPRD1OPRK1OPRL1OPRM1OXTRSLCA2TACR1
Genes (37): ADRA2C, AVPR1A, AVPR1B, BDNF, COMT, CRH, CRHBP, CRHR1, CRHR2, DGKH, DISC1, DRD1, DRD2, DRD3, DRD4, ESR1, ESR2, FKBP5, FOXP1, GALR1, GALR3, GMIP, HTR1A, HTR1B, HTR2A, HTR6, MTHFR, NGFR, NPY, NR3C1, NR3C2, OPRD1, OPRK1, OPRL1, OPRM1, OXTR, TACR1
